Source: Rummagene, which extracts columns of genes from supplementary tables. Genes are given as human symbols even where the study used another organism, and not in the table's order.

Genes (14): TP53, CBL, DNMT3A, SRSF2, TET2, BCORL1, CREBBP, PTPN11, CUX1, SRCAP, RAD21, BCOR, ASXL1, NRAS
Column: 41586_2025_8625_MOESM5_ESM.xlsx-Aging_Incidence-human_gene_symbol

Genes (10): ZRSR2, ASXL1, CUX1, TP53, NRAS, BCOR, TET2, BCORL1, DNMT3A, RAD21
Column: 41586_2025_8625_MOESM5_ESM.xlsx-NME-human_gene_symbol

Genes (16): CBL, NRAS, PTPN11, BRCC3, ZRSR2, TP53, BCORL1, GNAS, TET2, CUX1, SF3B1, DNMT3A, BCOR, JAK2, ASXL1, RAD21
Column: 41586_2025_8625_MOESM5_ESM.xlsx-M_avium-human_gene_symbol

Genes (14): BCORL1, SF3B1, GNAS, CBL, U2AF1, IDH1, ASXL1, DNMT3A, CUX1, TP53, RUNX1, TET2, PPM1D, BCOR
Column: 41586_2025_8625_MOESM5_ESM.xlsx-Cisplatin-human_gene_symbol

Genes (11): U2AF1, TP53, DNMT3A, BCORL1, ASXL1, BCOR, RAD21, CBL, TET2, CUX1, RUNX1
Column: 41586_2025_8625_MOESM5_ESM.xlsx-5FU-human_gene_symbol

Paper: PMC12074984
